Source: Rummagene, which extracts columns of genes from supplementary tables. Genes are given as human symbols even where the study used another organism, and not in the table's order.

Genes (48): TNFAIP6 USP18 TLR2 DYNLT1 HES4 C1QB MAPK14 DEFA4 ZNF438 PPP1R3B LAMP3 SLC26A8 LTF HP LY6E VNN1 MX1 ACSL1 IFIT1 ARG1 MS4A4A SIGLEC1 G0S2 TPST1 ATP6V1C1 OAS2 KCNJ2 PLSCR1 DHX58 TCN1 DHRS9 GRB10 CEACAM8 HERC5 KLRB1 DDX60L FOLR3 IL1R2 ANXA3 OLFM4 OAS3 LILRA6 TRIM25 KCNJ15 SAP30 HK3 AIM2 JAK2
Column: Table1.docx-0-Gene

Paper: PMC13581862
